Paper: PMC12447228
Gene lists read by software from the paper's tables and supplementary files (Rummagene). Names were converted to human gene symbols, whatever the organism studied; row order is not kept.

Column: vg5c00060.nxml-3-hypothesis
Genes (6): H1-1, H1-2, H1-3, H1-4, H1-5, RLN2
